Source: Rummagene, which extracts columns of genes from supplementary tables. Genes are given as human symbols even where the study used another organism, and not in the table's order.

Genes (14): AR C4B CALCA CALR CFD FLT3LG GRP KNG1 LIPG MCAT MITF MMP12 NR3C2 TGM1
Column: Table_1.xlsx-Table_S5-Unnamed_22
Caption: Click here for additional data file

Genes (6): AR CALR FLT3LG LIPG MMP12 TGM1
Column: Table_1.xlsx-Table_S5-Unnamed_58
Caption: Click here for additional data file

Genes (345): ABCC8 ABO ACAP2 ADNP2 AFF4 AGA AGPAT4 AJM1 AKAP9 AKNA AMOTL1 ANLN ANO4 AOAH AP1M1 AP3B1 APP ARHGAP15 ARID4A ASB17 ASH1L ATAD2B ATF2 ATF7IP2 ATRNL1 BANP BCKDHB BEND6 BPTF BRIP1 C3orf52 CA10 CA5A CADPS2 CALCRL CALR3 CAMLG CARD9 CBL CCDC187 CCDC85C CDC27 CDC37L1 CDC42 CDC5L CDH13 CDH19 CDH9 CENPP CEP72 CEP76 CFAP20DC CFAP58 CFAP69 CHD1L CHN1 CIB3 CIITA CLEC5A CNOT9 CNTN1 CNTN3 COCH COL11A1 COL14A1 COL27A1 COMMD10 CPS1 CPZ CSF2 CSMD3 CTNNA3 CUBN CUL2 CYB5R4 DAP3 DCAF6 DDHD1 DDX17 DDX46 DENND4A DENND4C DIAPH3 DMC1 DNLZ DRAM2 DYNC1I2 DYNLT5 ECT2 EDF1 EFCAB13 EHBP1 EIF4G3 ELAPOR2 EMP2 EPB41L4A EPHA5 EPHA6 EPHB3 EPS15L1 ERI2 EXOC4 FAT3 FBXL17 FBXO47 FBXW5 FGF12 FHIT FIP1L1 FOXC2 FOXL1 FUCA1 FUT8 FYTTD1 GALNT18 GBP5 GIMAP8 GPATCH8 GPC5 GPCPD1 GPHN GPR158 GPSM1 GRID1 GTF2A1 GTF2I GTPBP10 GTSE1 H4C3 HECTD2 HELZ HERC4 HFM1 HMGCL HMX1 HS3ST5 HSH2D HSPA4 HTR2B HTR3B IFNGR1 IL20RA IL22RA2 IL7 KCND2 KCNK9 KHDRBS2 KIF21A KIT KMT2E KNTC1 KRT23 KRT39 KRT40 KRTAP3-1 LAMC1 LCLAT1 LDLRAD3 LMF1 LMLN LRCH3 LRRC49 LRRCC1 LTC4S MAD1L1 MAMDC4 MEIOB MGAM MGAT4B MICU3 MINDY2 MIPOL1 MIS18BP1 MNAT1 MOSMO MPC2 MRM2 MRNIP MROH8 MSH4 MTF2 MTHFSD NCOR2 NDUFB5 NEK11 NF1 NOL8 NR2C1 NRARP NSF NUDT1 NUDT3 ODF2L OGN OR13C3 OR14C36 OR2A2 OR2AJ1 OR2AK2 OR2L13 OR2M4 OR4S2 OR5AS1 OR5D14 OR5J2 OR5M11 OR5M3 OR6C1 OR6C76 OR9A4 OXR1 PARD6G PCDHA11 PCDHA3 PCDHA5 PCED1B PDE6C PDZD9 PHF20L1 PHPT1 PKDREJ PLA2R1 PLCB1 PLXNA4 POPDC3 PPIP5K2 PPM1L PPP1R12A PPP4R3B PPP4R4 PRAME PROS1 PRPF38A PSMA3 PSMD1 PSMG2 PTBP3 PTPN4 PTPRK PTPRT PUM2 RAB8A RABEP1 RAD51C RAI14 RANBP17 RAP1B RBFA RBL1 RELN RIMS2 RNF186 RNF212B RNF213 ROCK1 RPAP2 RSRC2 SAXO6 SCAPER SCFD1 SCIMP SCMH1 SEC24A SENP6 SERGEF SERPINA10 SERPINA6 SERPINB7 SGCD SI SLC10A7 SLC25A24 SLC2A13 SLC44A5 SLC6A16 SLC71A2 SLC7A5 SLC9C2 SMARCAD1 SMARCC1 SNX14 SNX2 SNX8 SPATA22 SPIRE1 SPMIP7 SQSTM1 ST8SIA2 ST8SIA6 STAG1 STAP1 STRN3 SUGCT SYNCRIP TANC2 TAS2R38 TBC1D15 TBC1D9B TBCK TENT2 TLL1 TMCO1 TMED5 TMEM63B TMEM65 TNNI3K TNPO1 TOPBP1 TPM4 TRAF2 TRIM26 TRIM77 TRIQK TRMT44 TRPM3 TTC23L TTC29 TUT4 TXNL4B UBA6 UBE2G1 UBR2 UNC79 UQCRC2 URI1 USP33 USP37 USP47 VWA8 VWF WASF1 ZC2HC1A ZC3H13 ZCCHC10 ZCCHC7 ZCCHC8 ZFPM2 ZNF280A ZNF382 ZNF461 ZNF567 ZNF569 ZNF609 ZNRF2 ZPBP
Column: Table_1.xlsx-Table_S8-Common_gene_name
Caption: Click here for additional data file

Genes (5): AR CALR FLT3LG LIPG MMP12
Column: Table_1.xlsx-Table_S8-Unnamed_56
Caption: Click here for additional data file

Genes (90): ABCC8 ACAP2 AGPAT4 ASB17 ATF2 ATRNL1 BCKDHB BEND6 CADPS2 CBL CCDC85C CDC37L1 CENPP CEP72 CEP76 CHN1 CPS1 CSF2 CUBN CYB5R4 DRAM2 DYNLT5 EHBP1 EIF4G3 EXOC4 FBXL17 FIP1L1 FYTTD1 GPC5 GPCPD1 GPR158 GTF2A1 HECTD2 HS3ST5 HTR3B KCNK9 KIF21A KNTC1 LDLRAD3 LRCH3 MICU3 MIS18BP1 MNAT1 MSH4 MTF2 NEK11 NOL8 NR2C1 NUDT3 OGN PCED1B PDE6C PHF20L1 PLA2R1 PPIP5K2 PROS1 PRPF38A PSMG2 PTBP3 PTPN4 PTPRT RAP1B RNF186 ROCK1 RSRC2 SAXO6 SCAPER SERGEF SMARCAD1 SMARCC1 SNX2 SPIRE1 SPMIP7 ST8SIA2 ST8SIA6 SUGCT TMED5 TNNI3K TOPBP1 TRPM3 TUT4 TXNL4B UNC79 USP33 VWA8 VWF WASF1 ZCCHC8 ZNF609 ZPBP
Column: Table_1.xlsx-Table_S9-Common_gene_name
Caption: Click here for additional data file

Genes (12): C4B CALCA CALR CFD FLT3LG GRP KNG1 LIPG MCAT MITF MMP12 TGM1
Column: Table_1.xlsx-Table_S9-Breed_id
Caption: Click here for additional data file

Paper: PMC5572341
